Paper: PMC7399786
Source: Rummagene, which extracts columns of genes from supplementary tables. Genes are given as human symbols even where the study used another organism, and not in the table's order.

Column: ol-20-03-2537.nxml--Unnamed_2
Caption: Among the 38 target genes mentioned in the literature (**Table I**)  miR-33a expression and roles in different types of cancerTarget genePNMA1TWIST1β-cateninPBX3HMGA2HSPA8ABCA1PPARαCDK6CCND1PIM1SNAI2ZEB1PIM3ST8SIA1MTHFD2SOX9METTL3CAND1KPNA4mTORPD-1HIF1ACDK16MDM4MYCSIRT6PDE8A, UVRAGAXLCYR61EN-2TGFBRIADAM9ROS1EZH2eFI5A2
Genes (28): ABCA1 ADAM9 AXL CAND1 CCN1 CCND1 CDK16 CDK6 EZH2 HIF1A HMGA2 HSPA8 KPNA4 MDM4 METTL3 MTHFD2 MYC PBX3 PIM1 PIM3 PNMA1 ROS1 SIRT6 SNAI2 SOX9 ST8SIA1 TWIST1 ZEB1
